Gene lists read by software from the paper's tables and supplementary files (Rummagene). Names were converted to human gene symbols, whatever the organism studied; row order is not kept.

Genes (5): EGFR IL6 INS PTGS2 TNF
Column: dddt-15-1245.nxml--Target_Name
Caption: (rank 1), TNF (rank 2), IL6 (rank 3), EGFR (rank 4), PTGS2 (rank 5) (**Table 3**)  Information on Five Key TargetINSTNFIL6EGFRPTGS2

Paper: PMC7989703
